Paper: PMC5776950
Gene lists read by software from the paper's tables and supplementary files (Rummagene). Names were converted to human gene symbols, whatever the organism studied; row order is not kept.

Column: ol-15-02-2079.nxml--Assessment
Caption: nuclear counterstaining for 1 min at room temperature. Primary antibodies of IHC listed in **table I**  Final results of IHC and ISH assessmentIHCCD30Pax5CD1aCD68Ki-67CD15CD21CD20CD3CD23CD34LMP1ALKEMASMAD2-40S-100ISHEBER
Genes (11): ALK, ANTXR2, CD34, CD68, CR2, FCER2, FUT4, PDLIM7, PDPN, SMN1, TNFRSF8
